Paper: PMC4750289
Gene lists read by software from the paper's tables and supplementary files (Rummagene). Names were converted to human gene symbols, whatever the organism studied; row order is not kept.

Column: 12918_2016_Article_260.nxml--Direct_gene_targets
Caption: Table **2**  Gene targets and the predictors of sensitivity for the compoundsBRAFMEKEGFRMDM2PIK3CA
Genes (5): BRAF, PIK3CA, MAP2K7, MDM2, EGFR
